Source: Rummagene, which extracts columns of genes from supplementary tables. Genes are given as human symbols even where the study used another organism, and not in the table's order.

Genes (84): ACTR5, ACTR6, ANKRD39, ANKRD50, ASF1B, ATAD5, ATM, BANP, BCR, CACTIN, CBX4, CCNL2, CDC6, CENPU, CHMP3, CLK1, CLK2, CLSPN, COL18A1, CSPG4, DGUOK, DMAC1, ECD, EMC9, FKBPL, GNL3L, GPATCH2, H1-6, HAUS1, HPS3, HSPB8, IRF3, JMY, KAT5, KATNAL1, LGMN, LONRF2, MARK3, MCAM, MED10, MED11, MED17, MICOS13, MICU2, MKI67, MTERF3, NLRX1, NSMCE1, NSMCE4A, PARP14, PCGF6, PGS1, PRAF2, PURB, RAB33B, RAD23A, S100A11, SETX, SINHCAF, SLC25A6, SMYD3, SPDL1, STING1, SYNJ2BP, TBC1D10A, TCP11L1, TEFM, TEPSIN, TPBG, TRIOBP, TTYH3, TUFT1, UBE2R2, UBXN4, ULK1, USP32, USP33, VMA21, WASF1, WASHC3, WASL, YIPF6, ZBTB33, ZNF593
Column: 12943_2024_1996_MOESM1_ESM.docx-4-Supplementary_Table_5_Proteomic_analysis_of_84_differentially_expressed_proteins_1

Paper: PMC11057083
